Paper: PMC6174070
Gene lists read by software from the paper's tables and supplementary files (Rummagene). Names were converted to human gene symbols, whatever the organism studied; row order is not kept.

Column: 12943_2018_898_MOESM7_ESM.docx-0-Gene_name
Caption: Consistent with that observed in exosomes from BGC-823 gastric cancer cells, the exosomes from HGC-2**7**  Table S3. The list of proteins identified in all the gastric cancer cells derived exosomes. (DOCX 18 kb)
Genes (18): LAMA1, LPA, C9, AGRN, APOE, APOH, SERPINF1, A2M, FN1, PKM, HSPA1A, COL18A1, FASN, ACTN4, PLG, RAB8A, NOTCH3, HMGB1

Column: 12943_2018_898_MOESM10_ESM.docx-0-Gene
Caption: was normalized to β-actin. The primers for target genes were listed in Additional file **10**  Table S1. The sequences of primers for qPCR. (DOCX 18 kb)
Genes (8): TLR4, ATG7, CXCR2, IL6, MCL1, MMP9, VEGFA, OSM
